Paper: PMC7986461
Gene lists read by software from the paper's tables and supplementary files (Rummagene). Names were converted to human gene symbols, whatever the organism studied; row order is not kept.

Column: 40478_2021_Article_1154.nxml--Gene_Chromosome
Caption: identified on chromosome 8 (Fig. 1). The top associated SNP in this region (Fig. **2**)  Top independent loci from the genome-wide association studyMTMR7CSMD3IntergenicOXCT1LINC01171
Genes (6): VPS37A, MYOCOS, VSTM5, RAD17, ZDHHC2, RCC1L
